Source: Rummagene, which extracts columns of genes from supplementary tables. Genes are given as human symbols even where the study used another organism, and not in the table's order.

Genes (6): NR5A2, NOC2L, GP2, DOK2, PKN1, APOB
Column: 13053_2022_Article_224.nxml--Gene
Caption: the risk of PC in Caucasian and Asian populations have been shown in Table **2**  Loci associated with the risk of development of PC [80–84]BCAR1/CTRB1/CTRB2NOC2LLINC-PINTNR5A2APOBDOK2PKN1GP2

Paper: PMC9235234
